Paper: PMC13563403
Gene lists read by software from the paper's tables and supplementary files (Rummagene). Names were converted to human gene symbols, whatever the organism studied; row order is not kept.

Column: GIN2-1-e12010-s003.pdf-10-Communalities
Genes (7): EXOSC10, MRPL28, EXOSC1, EXOSC8, EXOSC6, EXOSC2, EXOSC9
